Paper: PMC12857616
Gene lists read by software from the paper's tables and supplementary files (Rummagene). Names were converted to human gene symbols, whatever the organism studied; row order is not kept.

Column: jcb_202501023_tables2.xlsx-combined_modified_peptide-Gene
Genes (218): ACTB ACTC1 AIFM1 ALB ALDOA ANP32E ANXA1 ARF4 ATAD3A ATAD3B ATP5F1A ATP5F1B AZGP1 BEND3 BLMH C1QBP CALM1 CAT CBX1 CCT2 CCT3 CCT4 CCT5 CCT6A CCT8 CEP78 CFL1 CLIC1 CLTC CSN1S1 CSN2 CYCS DAZAP1 DCD DDX17 DHX9 DSC1 DSG1 DSP DUT EEF1A1 EEF2 EFTUD2 EIF4A1 EIF5A ENO1 EZR FGF12 FKBP4 FLG2 FSCN1 GAPDH GART GDI2 GLO1 GMPS GPI GSTP1 GTF2I H1-4 H2AX H2BC12 H4C1 HBE1 HBG1 HBZ HNRNPA0 HNRNPA1 HNRNPA2B1 HNRNPA3 HNRNPAB HNRNPC HNRNPD HNRNPDL HNRNPF HNRNPH1 HNRNPH3 HNRNPK HNRNPM HNRNPU HRNR HSD17B4 HSP90AA1 HSP90AB1 HSPA1A HSPA2 HSPA4 HSPA5 HSPA8 HSPA9 HSPB1 HSPD1 HSPH1 ILF3 IMMT IRS4 JUP KIF5A KIF5B KIF5C KPNB1 KRT1 KRT10 KRT12 KRT14 KRT15 KRT16 KRT17 KRT2 KRT5 KRT6A KRT6B KRT77 KRT78 KRT80 KRT9 LDHA LDHB LGALS7 LMNA LMNB1 LTV1 MAP7D1 MAP7D3 MAPRE1 MATR3 MDH2 MIF MSN NAP1L1 NCCRP1 NONO NPM1 NSF NUCLEOLIN OGT P4HA1 PAICS PARK7 PARP1 PDCD6IP PDIA3 PFN1 PGD PHB1 PHB2 PKM PKP1 PKP2 PLK1 PNP PPA1 PPIA PPP2R1A PRDX6 PRKAA2 PRSS2 PSMA2 PSMA5 PTBP1 PTGES3 RBBP8 RBM39 RHOT1 RHOT2 RPL3 RPL31 RPL9 RPLP0 RPLP1 RPS15 RPS17 RPS19 RPS24 RPS26 RPS27A RPS3 RPS3A RPS4X RPS5 RPS7 RPSA S100A9 SAE1 SERBP1 SERPINB12 SETSIP SF3A3 SFPQ SLC25A13 SLC25A3 SLC25A5 SMS SND1 SRP14 SRSF10 SRSF3 SSB SYNCRIP TAGLN2 TCP1 TPI1 TRA2B TRAK1 TRIM28 TUBA1B TUBB TUBB4B UBA1 VIM XRCC5 YWHAB YWHAE YWHAG YWHAQ YWHAZ ZNF281 ZYX
